Paper: PMC8813068
Gene lists read by software from the paper's tables and supplementary files (Rummagene). Names were converted to human gene symbols, whatever the organism studied; row order is not kept.

Column: KEPI_17_1864171.nxml--Gene
Caption: regions in the newborn analyses, 27 in childhood, and 17 in the adolescence models (**Table 4**)  Differentially methylated regions in offspring DNA associated with maternal haemoglobin. Fully adjusted model for newborn and childhood data is adjusted for a gestational week at haemoglobin measurement, child sex, DNA methylation batch, white blood cell estimates, possible selection factor, gestational age at birth, child age at the time of DNA methylation measurement, maternal smoking, parity, and maternal education. The adolescence model is a fully adjusted model without adjustment for a gestational week at maternal haemoglobin measurement. The overlapping region in chromosome 7 between newborn and adolescence as well as in chromosome 17 between childhood and adolescence is highlighted. Chr, chromosome; N, number of CpG sites; P-value, Sidak-corrected P-value (significant when <0.05)PLEKHG5152,268,820XXYLT1LY6G5CHOXA2UPP1MIR378CLOC101593348, DIABLOFOXB1TEPPTBC1D3P5RPS9GDF7194,369,747FAM172APSORS1C3VARSHLA-DQB1TAPBPCRISP2GPR146, C7orf50HOXA-AS3, HOXA6PRXL2AGLRX3PGGHGIFITM5TNNT3ACY3RIMBP2ADGRD1CDC42BPBC17orf107, CHRNERAB34NBR2SEC14L1SALL3IZUMO1CDH4RTEL1-TNFRSF6B, TNFRSF6BRNU1-1, RNU1-3, RNVU1-18, RNU1-2, RNU1-4MIR5087CACNA1DCOL6A6CTBP1-DTEXOC1LLINC00533KCNQ1LOC100130111TTC23SMIM24RFPL2
Genes (35): PLEKHG5 FOXB1 RAB34 CRISP2 UPP1 SPMIP8 ARB2A ACY3 VARS1 RPS9 SEC14L1 TAPBP SALL3 RFPL2 ADGRD1 SMIM24 PGGHG TTC23 IFITM5 GDF7 LY6G5C CDH4 RIMBP2 HOXA2 HLA-DQB1 GLRX3 CDC42BPB COL6A6 CACNA1D KCNQ1 IZUMO1 XXYLT1 PRXL2A EXOC1L TNNT3
